Paper: PMC5372590
Source: Rummagene, which extracts columns of genes from supplementary tables. Genes are given as human symbols even where the study used another organism, and not in the table's order.

Column: ijms-18-00574.nxml--Genes
Caption: of the genes significantly altered by each drug is shown in Table 3 and **Table 4**  Significant gene expression changes in human liver slices exposed daily for 48 h to APAP (1 mM), DCF (1 mM), MMI (500 μM), TBF (100 μM), CBZ (100 μM), ETM (100 μM), DTL (10 μM), CSA (10 μM). Values represent the fold change for the highest ranked genes (FDR = 15%) in human liver slices (N = 3 donors, n = 10 control and 6 treated slices/drug/donor)HL869MetabolismPORCYP1A1CYP1A2CYP2B6CYP2C9CYP2C19CYP2D6CYP2E1CYP3A4FMO3FMO4FMO5Oxidative StressAASSBDH2GSTA3GSTM4GPX1GPX2GPX3GPX5GPX6CATEPHX1DUOX1DUOX2NQO1NUDT15PPP1R15BPRDX1TXNIPCTSBMitochondria EnergyACO1ACO2ACLYADKCYC1COX8ADLDIDH1IDH2IDH3BMDH1SDHCSUCLA2SUCLG1 −1.4UCP2Heat Shock, ER StressHSPA2HSPA4HSPA8HSPA9HSPA1AHSPA1BHSP90AA1 1.5HSP90B1HSPB1HSPB6HSPB8HSPD1HSPE1HSF2HSPH1HERPUD1SEC62SEL1SEL1LSELSSERP1ATF4ATF6CRYAACRYABDDIT3DNAJB1DNAJB6DNAJC3CNAJC5DNAJC6DNAJA1DNAJA2DNAJA3DERL1EDEM1EIF2AK3ERO1LBMBTPS2NUCB1OS9SYVN1TCP1UBE2G2UBQLN2XBP1Fatty Acid MetabolismACAA1ACAA2ACADMACADSBACADLACADVLACAT1ACAT2ACOT1ACOT6ACOT7ACOT8ACOT9ACOT12ACOX1ACOX2ACOX3CPT1AAPOA5APOEAPOFDECR1ECHS1EHHADHHADHAHADHBALBSteatosis, Cholestasis, PhospholipidosisABCB1ABCB4ABCC1ABCC2ABCC3OSTβAQPAQP4ACACASLCO1A2SLC2A3SLC10A1ADH1CALDH1A1ALDH2ASAH1ASNSCYP7A1CYP7B1CD36COMTDNM1ENO1FABP1FASNFXC1GPD1HAAOHLA−DRB1ICAM1INHBEKHKLPLMTTPNR0B2NR1H4PCCAPNPLA3RDXSCDSREBF1SC4MOLS100A8TAGLNTGFB1UGT1A1UGT2A1UGT2B4 2.1WIPl1DNA damage, repairAHRAPEX1BRCA1BRCA2CDKN1CDKN1ACHEK1CHEK2ERCC1ERCC6HPRT1MGMTMLH1MSH2OGG1POU3F3PRKDCRAD51XPAApoptosisAKT1APAF1BAK1BIDBIRC3BCL2L1BCL2L11CASP1CASP3CASP8FADDFASFASLGGADD45AMK167TNFSF10TNFRSF10ATNFRSF10BXIAPNecrosisATP6V1G2BMFCYLDDEFB1EIF5BFOXl1GALNT5HOXA3JPH3KCNIP1NUDT13PVRRAB25TMEM57TNFAIP8L1S100A7AImmune Response, InflammationAHSGIL1AIL1BIL2IL4IL6IL10C3C9CD4CD80CD86CTSEEP300HRGHRT2AIFNGKLF1LY6DLYZPON1PTGS2SOD1TRIM10
Genes (233): ACOX2, NR0B2, LY6D, SLC10A1, UBE2G2, ACOT7, AHR, DNAJC3, CRYAA, ACOT1, HSPA9, ERO1B, CHEK1, PPP1R15B, ACAA1, COX8A, XBP1, CD86, BDH2, XPA, TAGLN, IDH3B, DLD, IL1B, CD4, ADH1C, BRCA2, SYVN1, GPX5, PNPLA3, BCL2L11, TNFRSF10A, TIMM10B, PCCA, SREBF1, CYP1A1, C3, HRG, GSTA3, IDH2, TCP1, CYP2D6, TIPE1, PVR, ATF4, FMO5, GPX2, APEX1, HERPUD1, ACAT2, IL10, ABCC3, SEC62, ACOT9, SELENOS, NUDT15, NR1H4, ERCC6, EP300, FMO4, ERCC1, FABP1, CYP2E1, GADD45A, HSPE1, HSPB1, EHHADH, FAS, UGT2A1, AASS, HSPA2, LYZ, DNAJA3, GPX1, SUCLA2, ACAT1, ACADSB, MACO1, CYP1A2, HSPA1A, KLF1, CD80, CASP8, BAK1, ACOT12, GPD1, CYP7B1, HSPH1, DECR1, DNM1, NQO1, HSPA1B, ACOX1, DDIT3, CAT, XIAP, APOA5, KHK, LPL, CASP3, OS9, COMT, IDH1, CYLD, PON1, AHSG, HADHA, MDH1, ACO2, CPT1A, IL6, MSH2, ACAA2, HSPA8, SCD, KCNIP1, GPX6, ACOT6, INHBE, ECHS1, DEFB1, HSP90B1, SEL1L, APAF1, CRYAB, SOD1, ACADM, TRIM10, ATP6V1G2, SLCO1A2, ACO1, ALB, ACOX3, IL4, GALNT5, APOF, EIF2AK3, ABCB1, PRDX1, ABCC1, ASAH1, UGT1A1, DUOX2, FASN, CTSB, DNAJA2, CYP2C19, NUCB1, FASLG, BMF, CHEK2, SDHC, HSPB6, DNAJB1, POU3F3, JPH3, PTGS2, CDKN1A, RAB25, IFNG, EPHX1, ALDH1A1, ABCC2, HADHB, HOXA3, CYP2C9, AKT1, EDEM1, UBQLN2, RDX, CYC1, BIRC3, ACADVL, BID, SLC2A3, HSPB8, ACOT8, PRKDC, DNAJB6, CYP2B6, S100A7A, TNFRSF10B, SERP1, MLH1, TNFSF10, DERL1, FADD, POR, S100A8, BRCA1, ACADL, MTTP, ACLY, ICAM1, CD36, C9, ABCB4, HPRT1, HAAO, DNAJC6, EIF5B, FMO3, APOE, IL1A, MGMT, RAD51, BCL2L1, CTSE, ASNS, TGFB1, GPX3, CYP3A4, NUDT13, UCP2, TXNIP, ACACA, ENO1, MSMO1, AQP4, DNAJA1, IL2, ATF6, MBTPS2, HSPD1, DUOX1, CYP7A1, OGG1, HSPA4, ALDH2, GSTM4, ADK, CASP1, HSF2
